Gene lists read by software from the paper's tables and supplementary files (Rummagene). Names were converted to human gene symbols, whatever the organism studied; row order is not kept.

Genes (1178): AARS2 ABCA12 ABCA13 ABCB1 ABCC1 ABTB2 ABTB3 ACADL ACER2 ACTA2 ADAMTS15 ADAMTS20 ADAMTS7 ADAMTS9 ADCY1 ADCY6 ADGRB2 ADM ADRA1D ADTRP AEN AFF2 AFP AGAP2 AGBL1 AGRN AHDC1 AHR AJUBA AK5 AKAP6 ALKAL2 ALPK2 ALPK3 ALPL AMDHD2 AMER1 AMH AMIGO2 AMOTL2 AMPD2 ANGPT1 ANK1 ANKRD11 ANKRD18A ANKRD18B ANKRD33B ANKRD45 ANKRD52 ANKRD63 ANKS6 ANO1 ANO2 AOPEP AP1S3 AP3B2 APBA1 APLN APLP1 ARHGAP20 ARHGAP33 ARHGAP39 ARHGAP6 ARHGEF26 ARHGEF40 ARID1A ARID3B ARSG ASCC3 ASF1B ASTN2 ASXL3 ATAD2 ATAD3B ATF3 ATOH8 ATP13A1 ATP13A2 ATP2A1 ATP8A2 AUNIP AUTS2 B3GAT1 B3GAT2 B4GALNT1 BACH2 BAHD1 BAIAP2L1 BAX BCAR1 BCAR3 BCL9L BCOR BCORL1 BEGAIN BHLHE41 BICC1 BICRA BLM BMP4 BMP7 BRCA1 BRCA2 BRD4 BRI3BP BRINP1 BRIP1 BRPF1 BRPF3 BSN BTBD19 C1orf216 C21orf58 C2CD3 C5orf34 C6orf118 C8orf58 CA12 CA8 CABLES2 CABYR CACNA1C CACNA1E CACNA1G CAD CALB1 CAMK1 CAMK2A CAPN15 CASKIN2 CBLN2 CCDC150 CCDC184 CCDC3 CCDC81 CCDC86 CCL2 CCN2 CCN3 CCND1 CCND3 CCNE1 CCNE2 CCNF CCNK CD36 CD44 CD70 CDC25A CDC25B CDC42BPG CDC45 CDC6 CDC7 CDCA4 CDCA5 CDH24 CDH4 CDH8 CDK6 CDKN1A CDS1 CEL CELSR3 CEMIP CENPK CENPM CENPO CENPP CENPU CENPW CEP128 CEP135 CEP170B CEP72 CFAP44 CGN CHAC2 CHAF1A CHAF1B CHAMP1 CHD9NB CHDH CHERP CHGA CHODL CHRDL1 CHRM3 CHRNB2 CHST2 CHTF18 CIMAP3 CIT CLDN1 CLN6 CLSPN CLSTN2 CLUH CNIH2 CNN2 CNTN3 COBLL1 COL11A1 COL11A2 COL12A1 COL1A2 COL23A1 COL26A1 COL27A1 COL2A1 COL4A5 COL4A6 COL9A1 COL9A2 COLEC12 CPEB2 CPSF7 CRACDL CREB3L2 CROT CRYBG2 CSF1 CSGALNACT1 CSMD3 CTNNA2 CTPS1 CTSV CTXN1 CTXND1 CUX2 CX3CL1 CXCL1 CXCL14 CXCL2 CXCL3 CXCL5 CXCL6 CXCL8 CYFIP2 CYP46A1 CYP7B1 CYYR1 DAGLA DAPK2 DARS2 DBF4B DCC DCHS1 DDB2 DDIAS DDR1 DDX11 DENND4B DERL3 DGCR8 DGKI DHFR DHX33 DHX37 DIRAS3 DISP3 DKK2 DLGAP1 DNA2 DNAAF5 DNAI3 DNAJC9 DNMT1 DOCK4 DPF1 DPF3 DPH2 DPP10 DPP6 DPYSL4 DPYSL5 DRAM1 DRAXIN DRC2 DSC3 DSCC1 DTL DUSP23 DUSP4 DUSP5 DUSP6 DYNLT4 DYNLT5 E2F1 E2F2 E2F3 E2F7 EBI3 EDA EDA2R EDC4 EDIL3 EEF2KMT EGFLAM EGLN3 EGR1 EGR2 EGR3 EIF4G1 ELMO1 EMB EMC1 EME1 EMILIN3 EN1 EN2 ENTREP1 EP300 EP400 EPAS1 EPHA2 EPHA6 EPOP EPPK1 EPS8L2 ERCC6L ESCO2 ESPL1 ESYT1 ETV4 ETV5 EXO1 EXOG F11R F13A1 FAH FAM110C FAM111B FAM124A FAM13C FAM169A FAM184A FAM222B FAM81A FANCA FANCB FANCD2 FANCG FANCI FAS FAT1 FBF1 FBLN2 FBLN5 FBLN7 FBN1 FBN2 FBN3 FBRSL1 FBXL18 FBXO22 FBXO41 FDXR FEN1 FGD1 FGF12 FGF2 FHOD1 FJX1 FLNC FMN1 FN1 FOS FOSB FOSL1 FOXM1 FOXO1 FOXP4 FOXRED2 FRAS1 FREM1 FREM2 FRMD3 FRMPD2 FRMPD3 FSCN2 FST FSTL5 FUS FUT9 GABBR1 GABRA5 GABRB3 GABRE GADD45A GAL3ST3 GALNT12 GALNT13 GALNT16 GALNT17 GALNT18 GAS6 GAS7 GATAD2A GCN1 GDF10 GDF15 GDF6 GDNF GEMIN4 GFRA2 GHR GINS1 GINS2 GINS3 GINS4 GLI3 GLIPR1 GLIS3 GNG4 GPAA1 GPC3 GPC4 GPCPD1 GPR3 GPR35 GPR37 GPR75 GPRIN1 GREB1 GRIA1 GRID1 GRIK2 GTSE1 H2AX HASPIN HAUS5 HBEGF HCFC1 HCN4 HDAC7 HECW2 HEG1 HELLS HERC5 HGH1 HHAT HIVEP3 HNRNPD HOOK1 HRH2 HROB HS3ST4 HSPA12A HSPA4L HSPB8 HSPG2 HTT HUNK HUWE1 ICAM1 IDUA IER5 IFFO2 IFIT2 IGF1R IGFBPL1 IGSF1 IGSF9 IGSF9B IL17RB IL1A IL34 ILDR2 INAFM2 INAVA INCENP INHBA INKA2 INPP5D INPP5E INTS1 IP6K3 IPPK IQGAP3 IRS1 IRS4 ISG20 ITGA1 ITGA2 ITGA7 ITGB3 ITPR1 JMJD4 JPH1 KAT2A KAZN KBTBD8 KCNA4 KCNAB3 KCNC1 KCND3 KCNIP2 KCNJ2 KCNJ6 KCNK10 KCNK2 KCNK3 KCNMA1 KCNS3 KCTD17 KDM6B KDM8 KHSRP KIAA1549L KIF11 KIF18B KIF22 KIF24 KIFC1 KITLG KLF10 KLHL14 KLHL21 KLLN KMT2B KMT2D KNTC1 KPNA1 KREMEN2 LAMA2 LAMB2 LAMP3 LARGE1 LCMT2 LCN9 LDLRAP1 LEF1 LFNG LGI1 LGSN LHCGR LHX4 LIG1 LINC02798 LMNB1 LMNB2 LMTK2 LOC112694756 LOC122526780 LOC122539214 LONRF2 LPCAT2 LPL LRATD1 LRATD2 LRFN3 LRP1 LRP3 LRP4 LRRC1 LRRC14 LRRC37A3 LRRC4 LRRC55 LRRC7 LRRN1 LTBP3 LYNX1 LYPD1 LYPD6 LZTS1 MAGEE1 MALT1 MAMDC4 MAP1A MAP1B MAP1S MAP3K14 MAP3K21 MAP3K9 MAP7D2 MAPK1IP1L MAPK7 MAPK8IP2 MARS2 MASP1 MAST4 MASTL MATN3 MBD6 MCF2 MCM10 MCM2 MCM3 MCM4 MCM5 MCM6 MCM7 MCM8 MDC1 MDM2 MDN1 MECP2 MED12L MEGF6 MEGF8 METTL1 MFSD2A MGAT5 MICAL3 MICALL1 MIDEAS MIMS2 MKI67 MMP2 MMS22L MPP2 MRM1 MRTFA MSH5 MSX2 MTCL2 MTFR2 MTHFD1L MTOR MUC12 MUC19 MXRA5 MYADM MYB MYBBP1A MYBL2 MYCN MYH15 MYL9 MYO19 MYO5C MZF1 N4BP3 NABP1 NACC1 NASP NAV1 NAV2 NCAPG2 NCAPH NCDN NCKAP5L NCLN NCR3LG1 NDOR1 NDST1 NDUFAF6 NDUFAF8 NECTIN1 NEDD9 NEFM NEIL3 NEO1 NEURL1 NFASC NGF NHSL2 NIPAL2 NKX3-2 NLGN2 NLGN4X NME1 NMNAT2 NMU NOCT NOL6 NOL9 NOP14 NOSTRIN NOTCH1 NOTCH2 NOTCH2NLA NOTCH2NLC NOTCH3 NPIPA1 NPIPB4 NPY2R NR2C2AP NR4A1 NR4A3 NRG1 NRG3 NRGN NRK NRP1 NRXN3 NT5DC3 NUAK1 NUAK2 NUP188 NUP210 NUP214 NUP62CL NXPH2 OCSTAMP ODC1 OGDHL OLFM2 OLFM3 OMG OPRD1 ORC6 OSBPL3 OTULINL PABIR2 PABPC1L PALLD PAPPA PAQR4 PARD6G PARM1 PASK PCBP3 PCDH1 PCDHGB2 PCDHGC4 PCLAF PCNA PCNT PCNX2 PCNX3 PCSK5 PDE4A PDE7B PDF PDGFC PDSS1 PDXP PDZD2 PEG10 PELP1 PER1 PER2 PFAS PHLDA3 PHLDB1 PHLPP1 PHRF1 PICK1 PIDD1 PIGO PIMREG PIP5K1B PKD1L2 PKHD1L1 PKM PKMYT1 PLAAT1 PLAGL1 PLAGL2 PLEKHG2 PLEKHG4B PLEKHG6 PLK1 PLK2 PLK3 PLPPR5 PLTP PLXNB1 PLXNB2 PMAIP1 PODXL POLA2 POLD1 POLD3 POLE POLE2 POLH POLQ POLR1A POLR1G POLR2A POM121 POM121C POP7 POU3F1 PPARGC1B PPDPF PPM1D PPP1R13L PPP1R16A PPP1R16B PPRC1 PRAG1 PRDM1 PREX1 PRICKLE1 PRKDC PRKX PRMT2IP PROK2 PROSER3 PRPF19 PRPF8 PRR12 PRR36 PRRC2A PRRC2B PRSS12 PSMC3IP PSME3 PTCHD4 PTGFRN PTP4A1 PTPN21 PTPN23 PTPRB PTPRM PTPRN PUS1 PXDNL PYCR3 QRICH2 QSOX2 QTGAL QTRT1 QTRT2 RAB36 RAB39A RABL2B RAD51 RAD51AP1 RAD51C RAD54L RAI1 RALGAPB RAPGEF1 RAPGEF3 RARB RASL11B RAVER1 RBBP8 RBL1 RBM14 RBPMS2 RECQL4 RELB RELT RERE RFC2 RFC3 RFLNA RFWD3 RGS5 RGS6 RHBDF1 RHOB RIC3 RIMS2 RIMS4 RIPOR2 RIPOR3 RMI2 RNF144B RNF44 RNFT2 RNPEP ROR1 ROR2 RPAP1 RPP25 RPRML RPS27L RPTOR RRAD RRM2 RRM2B RRP1 RRS1 RUNX2 RUSC2 RYR3 S1PR3 SAC3D1 SACK1D SACK1H SAMD4B SAP130 SAPCD2 SBF1 SBK1 SCAF1 SCN1A SCN2A SCN4B SCRIB SCUBE3 SDC1 SDK2 SEC16A SELENON SEMA4D SERPINB8 SERTM1 SESN1 SESN2 SETD1A SEZ6 SEZ6L2 SF1 SF3A1 SF3B4 SFMBT2 SFXN2 SGK1 SH3GL3 SH3PXD2A SHANK1 SHANK2 SHANK3 SHC3 SHCBP1 SHISA9 SHROOM3 SIMC1 SIPA1L1 SIRPA SKA1 SKA3 SLC12A2 SLC12A4 SLC15A2 SLC16A14 SLC16A9 SLC18A3 SLC19A1 SLC20A1 SLC22A15 SLC23A2 SLC25A10 SLC27A4 SLC2A6 SLC30A1 SLC35A4 SLC35F1 SLC36A1 SLC38A10 SLC38A7 SLC43A2 SLC47A1 SLC48A1 SLC4A11 SLC5A6 SLC68A1 SLC7A2 SLC7A6 SLC7A8 SLC8A3 SLC9A1 SLCO2B1 SLIT2 SLITRK1 SLX4 SMARCA4 SMC1A SMG6 SMPD4 SMTN SNAI2 SNAP25 SNTG1 SNX8 SOCS1 SORBS1 SOWAHB SOWAHC SP2 SPAG1 SPATA18 SPATA2 SPATA2L SPATA31H1 SPATA33 SPC24 SPDYE2 SPDYE6 SPIN4 SPOCK1 SPRED1 SPRED2 SPRED3 SPRY1 SPRY4 SPTAN1 SPX SRCAP SRF SRGAP2 SRM SRPX SRPX2 SRRM2 SRRT SRSF8 ST8SIA2 STAC STC1 STC2 STIL STK32B STK36 STON2 STS SUGCT SULF1 SULF2 SULT4A1 SUSD5 SUV39H1 SV2C SVEP1 SYDE1 SYNE2 SYNGAP1 SYNM SYT14 SYT6 SZT2 TACC3 TAF4 TAFA2 TAFA5 TANC2 TATDN2 TBC1D4 TBCD TCF19 TCOF1 TEAD4 TEDC1 TEDC2 TEK TEKTIP1 TELO2 TENM4 TENT5A TENT5B TEX15 TEX261 TEX9 TFDP1 TGFA THAP10 THBS1 THOP1 TICRR TIGAR TIMELESS TK1 TLCD1 TLCD4 TLL2 TLN2 TLR4 TM7SF3 TMEFF2 TMEM108 TMEM120B TMEM131 TMEM132B TMEM132C TMEM158 TMEM201 TMEM234 TMEM88 TMEM94 TMPRSS7 TMTC1 TNC TNFAIP2 TNFRSF10A TNFRSF10B TNFRSF10D TNFRSF12A TNFRSF13C TNFRSF21 TNFRSF9 TNFSF9 TNIK TNN TNS2 TNS3 TOMM40 TONSL TOP3A TPBGL TRABD2A TRAF3 TRAF4 TRAIP TRANK1 TRAPPC14 TRIAP1 TRIM22 TRIM62 TRIM67 TRIM71 TRIM9 TRIP13 TRIP6 TRMT61A TRPC3 TRPV3 TRRAP TSHZ3 TSNARE1 TSPAN11 TSPAN2 TSPAN33 TTF2 TUFT1 TUNAR TYMS U2AF2 UBAP2 UCP2 UHRF1 UNC5B URB1 URB2 UXS1 VAC14 VCAN VGF VRK1 VWCE WDHD1 WDR4 WDR62 WDR76 WDR77 WDR90 WEE1 WIZ WLS WNK2 WNT3 WNT3A WNT8B WNT9B WSCD2 WTIP WWC3 XKR5 XPC XPO5 XRCC2 XYLB YBX3 YLPM1 ZBTB47 ZC3H4 ZCCHC14 ZDHHC23 ZFHX2 ZFHX3 ZFPM1 ZGRF1 ZIC2 ZMAT3 ZMAT4 ZMIZ1 ZMIZ2 ZNF142 ZNF215 ZNF319 ZNF331 ZNF341 ZNF367 ZNF385A ZNF423 ZNF488 ZNF596 ZNF79 ZNF827 ZWINT
Column: 41467_2026_71432_MOESM8_ESM.xlsx-DEGs_UP-gene_symbol

Paper: PMC13106735
